Source: Rummagene, which extracts columns of genes from supplementary tables. Genes are given as human symbols even where the study used another organism, and not in the table's order.

Genes (10): ADH1C, ARHGEF11, F5, FAM53B, GDF15, PON2, RRP1B, SLC26A2, TIGAR, WT1
Column: v1.xml-Table_2-Gene

Paper: PMC3732491
